Source: Rummagene, which extracts columns of genes from supplementary tables. Genes are given as human symbols even where the study used another organism, and not in the table's order.

Genes (11): KAT2B HDAC6 HDAC5 KAT8 SIRT3 HDAC3 ELP3 HDAC4 SIRT2 HDAC2 SIRT1
Column: 12276_2022_Article_812.nxml--Name
Caption: the roles of HATs in HIF-1α stability and hypoxia-induced transcriptional activity (Tables 3 and **4**)  Nonhistone acetylation in hypoxiaHistone acetyltransferasesP300/CBPGlioblastoma (LN229)PCAFELP3MYST1Histone deacetylasesHDAC2HDAC3HDAC4HDAC5HDAC6Lung cancer (A549)Renal cell carcinoma (UMRC2)SIRT1Renal proximal tubule cell (HK2)SIRT2B cell precursor leukemia (NALM-6)SIRT3

Paper: PMC9355978
